Source: Rummagene, which extracts columns of genes from supplementary tables. Genes are given as human symbols even where the study used another organism, and not in the table's order.

Genes (9): CCNA2, CDK1, CCNB1, AURKA, PLK1, NUSAP1, BUB1B, KIF11, CDCA8
Column: jir-14-6783.nxml--Gene_Symbol
Caption: the GeneCards database (https://www.genecards.org/)22 and detailed information of the hub genes are listed in **Table 4**  Top 9 Hub Genes in the PPI Network of Focus GenesCDK1CCNB1CCNA2BUB1BPLK1KIF11AURKANUSAP1CDCA8

Paper: PMC8670889
